Gene lists read by software from the paper's tables and supplementary files (Rummagene). Names were converted to human gene symbols, whatever the organism studied; row order is not kept.

Genes (6): GAD2, DMRT1, PLCB4, ARC, DLX4, GRM1
Column: kfx291_supp.docx-3-Abbreviated_name
Caption: were observed in the dentate gyrus, likely related to the disruption of hippocampal neurogenesis (**Supplementary Figs. 1–3**)  Click here for additional data file

Paper: PMC5917777
